Paper: PMC10942422
Source: Rummagene, which extracts columns of genes from supplementary tables. Genes are given as human symbols even where the study used another organism, and not in the table's order.

Column: NIHPP2023.11.15.567276V2-supplement-1.pdf-33-Antibody
Genes (11): CDH1, LRP2, NEFH, NPHS2, NPY, PECAM1, PIEZO2, PODXL, SYN1, TH, TUBB3
